Paper: PMC4150244
Source: Rummagene, which extracts columns of genes from supplementary tables. Genes are given as human symbols even where the study used another organism, and not in the table's order.

Column: tp201471a.nxml--Gene
Caption: gene-based P-value in the analysis of the full set of SNPs, is provided in **Table 2**  List of the top 10 associated genes from GWAS of BD patients and controlsSTAB1RBM14YWHAGSLPIHIST1H3HHNRNPCPCID2CDKN2DANKRD36CHST14
Genes (10): ANKRD36, CDKN2D, CHST14, H3C10, HNRNPC, PCID2, RBM14, SLPI, STAB1, YWHAG
